Paper: PMC9586622
Gene lists read by software from the paper's tables and supplementary files (Rummagene). Names were converted to human gene symbols, whatever the organism studied; row order is not kept.

Column: KEPI_17_2020436.nxml--Gene
Caption: 803/1226 exhibited differences exceeding |Δβ| > 0.05; the most significant ones are listed in **Table 2**  Top significant differentially methylated positions associated with Multiple Sclerosis in glial nucleiPPP1R12BNAB1RFTN1RAB33BSCINERV3-1TLE1DNM1RNASEH2CSHANK2DYRK2GMPR2LOC644649RBM39GABPA
Genes (14): DNM1, DYRK2, ERV3-1, GABPA, GMPR2, NAB1, PPP1R12B, RAB33B, RBM39, RFTN1, RNASEH2C, SCIN, SHANK2, TLE1
